Gene lists read by software from the paper's tables and supplementary files (Rummagene). Names were converted to human gene symbols, whatever the organism studied; row order is not kept.

Genes (13): CD163, FOXP3, CD8A, CD86, TBX21, KIR2DL1, CD19, CEACAM8, HLA-DPB1, GATA3, BCL6, CCL2, CD3D
Column: fonc-11-720447.nxml--Gene_markers
Caption: levels show significant positive correlation with all immune cell markers except M1 macrophages ( **Table 1**)  Correlation analysis between IDO1 and markers of immune cells in TIMER0.678CD8B0.637CD3ECD20.343CD79A0.569CD1150.266CD68IL100.082IRF5COX20.425VSIG4MS4A4A0.002CD11bCCR70.348KIR2DL3KIR2DL4KIR3DL1KIR3DL2KIR3DL3KIR2DS40.602HLA-DQB1HLA-DPA1BDCA-1BDCA-4CD11c0.658STAT4STAT1IFN-γTNF-α0.247STAT6STAT5AIL130.026IL21STAT3IL17A0.521CCR8STAT5BTGFβ0.628CTLA4LAG3TIM-3GZMB

Genes (33): MS4A4A, KIR2DS4, STAT1, CSF1R, CD3E, IL17A, CCR8, KIR3DL2, CCR7, KIR3DL3, KIR3DL1, LAG3, STAT6, MT-CO2, GZMB, IL13, VSIG4, CD79A, HLA-DPA1, STAT5B, IL21, CD68, KIR2DL4, IL10, CD2, IRF5, STAT3, HLA-DQB1, CD8B, STAT5A, KIR2DL3, STAT4, CTLA4
Column: fonc-11-720447.nxml--IDO1

Paper: PMC8578845
